Paper: PMC7841444
Source: Rummagene, which extracts columns of genes from supplementary tables. Genes are given as human symbols even where the study used another organism, and not in the table's order.

Column: main.nxml--Symbol
Caption: 4°C. Information on all of the antibodies used in this study is available in **Table 5**  Information on Antibodies Used in This StudyS100A11DGAT1DGAT2ACCACAT1CIDECFOXO1p-FOXO1Ac-FOXO1ATG7LC3P300GFPFLAGACSL4GRB2VIMHDAC6SIRT1p-AKTAKTRFPGAPDHβ-Actin
Genes (22): ACADVL ACSL4 ATP6V0D1 CHMP1A CHMP4B CPT2 FLII GNG5 H3C15 HMGA1 KRT18 KRT8 LMNA MCU MYH9 MYL1 MYL12A MYL6 RAB18 RAP1B TPM4 VAPA

Column: main.nxml--Antibody
Genes (15): ACAT1 ACSL4 AKT1 ATG7 CIDEC DGAT1 DGAT2 FOXO1 GAPDH GRB2 HDAC6 MAP1LC3A S100A11 SIRT1 VIM
